Paper: PMC4294966
Gene lists read by software from the paper's tables and supplementary files (Rummagene). Names were converted to human gene symbols, whatever the organism studied; row order is not kept.

Column: v1.xml-Table_2-gene
Genes (39): NCOA4 MLPH DLX2 BMPR1B LMTK2 GGN NUDT11 CHMP2B NUDT10 KRT79 RSPH4A AXL IGHMBP2 RAB14 CYP2F1 ASCL2 PPP1R14A DMRTC2 IRX4 IGF2R LDAH SP7 HIBADH MSMB NDUFA8 KCNQ1 ESPL1 POU5F1B TAX1BP1 SPINT2 TREM2 ASAH2 ITGA6 KRT6B TESMIN MED20 TTLL11 EMC10 LRRFIP1
